Gene lists read by software from the paper's tables and supplementary files (Rummagene). Names were converted to human gene symbols, whatever the organism studied; row order is not kept.

Genes (1647): DNAJC17, DKC1, MYBBP1A, ABI1, TK1, CERS4, TCF3, NUP155, JPT1, NOC2L, ATP2A2, ASMTL, ATL2, CNOT2, HMGA1, PSMD1, RECQL5, ZEB1, L3MBTL2, RTF1, KDM3B, GTSE1, ZNF609, PHF21A, APC, IRF2BPL, HSPB1, APPL1, SF3A1, NRBP1, KIF1A, MPZL1, NUCKS1, MACF1, GSE1, PRKDC, PDCD4, USP14, ATAD1, MECOM, YTHDC1, FAT4, ITSN1, POU2F1, ACBD5, STIM1, CHAF1A, JPH1, SENP3, RCOR3, RAB12, GIT1, HNRNPDL, CMTR1, EPB41, AVEN, HSP90AA1, LARP7, MYH10, PRKAR2B, IRS1, ARHGAP32, MCRS1, CCNK, TMEM230, YTHDF2, HNRNPC, RABL6, FAM234B, SDAD1, MCRIP1, FOXK1, USP34, AKAP13, TTYH3, SLC4A1AP, BDP1, RCC1, RBBP5, SNX1, PDS5A, SPINDOC, TAF12, CCDC43, SLC9A1, MTMR2, ARHGEF18, RETREG3, HSPA4, CRK, BUD13, SNW1, MAP2K2, CEBPZ, TBC1D1, ABLIM1, CCNH, RALY, TRIM24, SLF2, PDXDC1, CBX5, PDHA1, LAS1L, ZRANB2, CLASP2, REEP4, DLG1, MIIP, PDGFRA, CLDN11, IVNS1ABP, MTBP, MAPK8IP3, OSBPL8, RNF113A, SSX2IP, H1-5, DENR, WRNIP1, FAM193A, RAB11FIP5, MIA2, PNMA8A, KMT2C, TCOF1, ADAM17, AAK1, RALGAPA2, ATG16L1, TBC1D23, MTRES1, RCOR1, EP400, H1-10, STRIP1, TGOLN2, CYBRD1, SLC12A2, DNAJA1, SMC4, NCAPD2, CIRSR, CDC23, C9orf40, ERRFI1, GNL1, EFCAB7, SMARCA5, YTHDC2, POLD3, PCDH7, DDX21, EIF2S2, U2AF2, NKTR, CTNNA1, RBL1, ARHGEF40, EIF5, DDX42, YAF2, XRCC1, ASAP2, CLASP1, CTPS2, RBM12B, PSEN1, NAA10, BCKDK, PA2G4, DCAF6, RAB7A, TOP2A, PPP1R18, DIDO1, FANCD2, UBL7, TWF1, USP40, SCFD1, CRTC1, PPA2, GAPVD1, AKAP1, FHOD1, LRCH3, SSB, CRTC2, SAP30L, SRP72, SPAG9, CDK13, NUP35, EIF5B, ARK2N, SLC35B2, ADGRG6, PPFIBP1, RICTOR, RAF1, TOP2B, CDC5L, RBM10, CHMP3, NCAPD3, SUCO, CEP170, ARGLU1, CLK2, ATAT1, TRPV2, PHKB, CTNND1, ZNF579, EIF1AD, EPB41L2, PRKRA, LNPEP, HSP90B1, CCDC82, TIMM8A, COG4, HNRNPAB, FSD1, BRD9, PAK1, KIF4A, PTMA, PPFIA1, PAXBP1, ZMYM3, SAP130, UNC93B1, PPIG, PPP4R3A, YEATS2, EIF2B4, SETD1A, BCR, PAK4, RIC8A, RPL23A, TACC3, ZFYVE19, RPS6, DSN1, SLAIN2, MPLKIP, GJA1, RPS27, NF1, BRPF1, SNRNP27, KLC2, SYNJ1, CEP43, GPN1, SMIM13, PGAM1, MEPCE, SRC, MCM3, TBC1D10B, EIF3H, CAD, TFDP1, DYNC1LI1, KDM1B, USP7, UBA1, ID2, TIMCC, HNRNPA2B1, BNIP2, KGD4, PURB, OGA, PTPN12, CDCA3, SNTB2, DCP1B, NCOR2, DDX46, BRAF, KMT2A, CCDC86, SSRP1, ETV6, PCM1, MAP1A, TMSB4X, EPS15L1, ZNF639, CCDC6, PPAN, FNBP1L, MCM6, EP300, CRTC3, DNM1L, REEP3, SYNJ2, CFL2, EPS15, CTNNB1, SETX, FXR2, C2CD5, ZNF106, NCOA5, EPB41L1, BCKDHA, AMPD2, RRBP1, HMGCS1, MIOS, STX6, NOL9, CTTN, GZF1, PRPF40A, SMARCAD1, PELP1, XPO6, EEF1D, PABIR1, TAF7, CTR9, ACSS2, NOP58, NAP1L4, CDS2, SAP30, TOMM70, LEO1, DYNC1LI2, PALM3, JADE3, MTCL2, CIC, LRWD1, PUM2, CANX, IPO5, SSBP3, AXIN1, COG1, NUDC, NOL4L, WIPI2, PLEC, SEMA4B, CEP170B, PTOV1, PABIR2, FARP1, CHD9, DCP2, HDAC7, TPX2, RNF213, ABRAXAS1, RSRC1, OFD1, MFAP1, ACIN1, H1-2, PCBP2, ARAP1, MIER3, ESF1, LIMA1, VIM, CAMSAP2, CCNL1, NAB1, NAB2, SPTBN1, XPO4, GTF3C4, DGCR8, SF3B1, USP15, PRRC2C, C2CD4C, CAPZA2, OSBP, SEC16A, FAM177A1, SCAF4, NRBF2, CHD2, ATG2B, PCYT1A, PPP1R12A, STMN1, FKBP5, VCL, RLF, HDLBP, PIP4P2, NFIC, CGN, MYPN, TLK2, RALGAPA1, BAIAP2, SPTAN1, BCL2L13, PHF6, PSMD2, LYSMD1, FLII, SP100, ATF7, TMEM51, FIP1L1, LRCH4, MMACHC, PFKP, EFTUD2, SDE2, EMD, TRAPPC10, DVL3, NUMA1, MCM4, ERBIN, HERC2, PAXX, HNRNPUL2, ARID3B, AKAP11, ZNF592, GPATCH2, MTX3, PSRC1, AGFG1, EIF3J, C1orf52, ZFR, LARP4B, ZNF281, GIT2, PARD6G, YRDC, C9orf78, BRD8, AHNAK2, TMEM63C, OSBPL11, DPM1, NDRG3, TOM1L1, VPS13D, SENP7, SF3B2, EEF1B2, GBF1, CPSF1, EXOC7, KRI1, SF1, NCAPG, PPP1R3D, C1QBP, FYTTD1, HACD3, MRE11, FAM219A, UNG, ERF, TRAPPC12, KIF2C, MPRIP, SMARCA1, KIDINS220, MAP3K7, OPHN1, KTN1, CD44, USP20, SUPT16H, POM121C, VPS51, CALU, BCL2L12, NUMB, PALMD, RIOK1, EPHA7, TXLNA, EDC4, STAT1, WASF2, NEMF, DBN1, ZNF608, AHCTF1, NOP2, PKN2, BRD3, FNBP1, USO1, SBNO1, SKIC2, PRP4K, METAP2, ITPRID2, BAG3, TMX2, RAB8A, MINDY2, GCFC2, MTFR1L, LRP4, NIPBL, SERBP1, MIDEAS, ASPSCR1, MTA2, HLTF, NPM3, MYH9, LIMCH1, AMFR, MIEF1, RAD23B, MAPK1, ILRUN, ABCC5, CPSF7, MPP2, RAD18, HMGXB4, ZNF687, UTP18, PARN, RPTOR, USP1, CHERP, WDR77, ASH2L, OGFR, QSER1, MYEF2, CENPF, AFDN, ZNF318, UTP14A, DCP1A, CAV2, BBX, CPSF2, TALDO1, HSPD1, EIPR1, EPHA3, UTP20, DUT, INF2, KDM1A, ARID3A, PBX2, MYSM1, MARCKS, RBM7, PPP1R13B, TBC1D9B, MLLT10, OXSR1, ZDHHC20, ACACA, CDC37, H1-3, GMPS, ZBTB40, TMEM201, EIF4B, CLDN12, USP47, PCLO, ANAPC1, KMT2B, OCIAD1, PDAP1, STUB1, DDHD1, C19orf47, CFL1, SH3KBP1, RBM15, MTDH, TMF1, TRIP10, ANKRD13D, RSL1D1, DNAJC1, WDHD1, EIF2A, PTGES3, LMNB1, LRRFIP2, VAMP4, HNRNPA1, MAX, LUZP1, NELFA, SLU7, DEK, NUP58, SERINC1, OSBPL9, TOPBP1, GTF2F1, SEC22B, SYNRG, LARP4, DYNC1H1, SON, ZNF784, RRP9, ATXN2, SRPK2, UBE2J1, GDAP1, CLUH, WDR26, YAP1, DOT1L, TRPS1, KLC4, FAM174C, MEF2D, GDI2, TFDP2, RPRD2, SEC61B, BABAM1, PAICS, LAT2, MED9, DIS3L2, ARHGAP17, PTMS, WNK1, HNRNPH1, ZBTB21, AIFM1, RBM23, CHD8, THOC5, DDX10, CHTF18, TPD52L1, GOLGA5, RPRD1B, TBKBP1, CLASRP, MAPK1IP1L, TPD52L2, JMJD1C, SRSF2, LAMTOR1, SIN3A, LASP1, COPB2, PYCR2, SKA3, HDGFL2, DHCR7, VIPAS39, NELFB, RPS17, DVL2, HDGF, TP53BP2, DDX3X, MED12, SAE1, AKT1, POLE3, FKBP3, ANK2, PIKFYVE, SOWAHC, TFAP4, FRA10AC1, GRIPAP1, ZNHIT3, MCM9, EAPP, RBM20, NUP205, TLN1, TERF2IP, CNNM3, PAK2, RFX7, YBX1, SURF6, NUP210, PGK1, SNRNP70, SIK3, CNOT12, FBXL20, MAPKAP1, RRP12, EXOC2, CCDC88A, COPA, DHX34, SH3GL1, FAM117B, PRPF6, NFIB, LENG8, RERE, EI24, PITPNC1, KIF3A, KHDRBS1, PIK3C2A, EFCC1, PIAS2, SARNP, MARK2, TPMT, TMPO, AFF4, NUP214, PTPN14, ACLY, CHD4, BET1L, NUP88, CUL4A, SDK2, RAVER1, ANKRD12, SAP30BP, KAT7, WBP11, TFPT, WARS1, EPRS1, SPAST, FAM169A, KRR1, CDC42BPB, TFIP11, RPL34, SLC4A2, SAMD1, RPAP3, FXR1, MCMBP, BRMS1L, RPL30, NBAS, USP24, FAM53B, RBM39, RRAGC, PEA15, PXN, DCLK1, U2SURP, PI4KB, PRRX1, SIRT1, TTC33, CASC3, MOV10, RPLP2, PCBP1, NIBAN1, MATR3, PFKFB3, WWTR1, RIF1, PGRMC2, HDAC4, PTS, ZEB2, EIF4EBP1, EHBP1L1, TRA2B, GYS1, PHACTR4, VPS26B, RBM5, ERCC6, TGS1, DDX55, SPIRE1, DST, CWC22, RSRC2, NOP14, ESCO2, SQSTM1, SMARCD2, ZFP36L1, TADA3, THAP12, ACAP2, ARID4B, MAGED2, TMOD3, BPTF, ARHGAP1, EME1, CDYL, MON1B, NONO, SMG9, SMARCC1, LEMD3, MCRIP2, CAVIN2, YWHAE, HCFC1, MED24, NUP107, BAIAP2L1, PHRF1, PHLDB1, BACC1, EBAG9, HDAC1, BET1, PPP4R2, FTSJ3, RBM26, PPP1R35, MARCKSL1, HSD17B4, RRP1B, WDCP, PRPF38A, MTMR12, RAPGEF6, IARS1, OTUD5, SRSF10, PUM1, WDR33, LIMD1, NOL8, RTTN, MACIR, DDX24, PKP4, TRAFD1, TLE1, MIER2, TMEM164, ANKLE2, DDX20, ARHGEF11, CSTF2, USP39, FCHO2, ZC3H4, INTS1, KDM2A, SGTA, GIGYF2, ZC3HAV1, SRSF1, TACC2, ATRX, RBL2, HEXIM2, KNOP1, BYSL, BOD1L1, CHCHD3, GOPC, MAVS, ABRAXAS2, DFFA, NFIA, REPIN1, SNRNP200, YWHAZ, CDC20, TJP1, NSRP1, ANK3, RANBP3, VIRMA, ZCRB1, ARID1A, STK4, PHAX, CLPX, PRKD2, AAGAB, NBN, DTL, SKP2, WDR62, EIF4ENIF1, MPHOSPH6, CCT6A, MCM3AP, SFT2D1, ZC3HC1, POLDIP2, SKP1, TPR, NDRG2, PRKAR2A, DNAJC21, STRN3, MED19, GATAD2A, SMC3, CHMP2B, TOMM22, PGRMC1, DCUN1D5, CLN3, HNRNPD, HP1BP3, CLINT1, DOP1B, LMNA, CAP1, EFHD2, MGME1, HSF1, ASCC2, PPHLN1, PNISR, CCAR1, PNN, SUPT20H, RC3H1, RNF214, PPP1R7, CDH10, TMX4, SUPT5H, TBX2, EAF1, OTUD4, SMG1, PCIF1, NGDN, CHAF1B, UBR5, ULK1, PGM3, PDIA6, GOLGB1, VAPB, TP53BP1, MLF2, CDK1, WDR4, PCDH18, AHNAK, TMEM87A, BCLAF3, SF3A3, BIRC6, AEBP2, GTPBP1, LRBA, EIF4G3, HMOX1, TMCC1, PIAS3, MYO1C, IGF2R, MAP4K4, USP6NL, PATJ, ZNF280C, REPS1, EDC3, EZH2, HDGFL3, SUZ12, PACSIN3, ATN1, ARHGDIA, DHX16, SMN1, STAU1, BRD2, PWWP2A, BMS1, RTN4, SNX27, CARMIL1, TOPORS, THOC1, CIT, TBC1D22A, MAP3K2, APEH, CAVIN1, PROSER2, INTS10, TSC22D4, RETREG2, SUB1, NOLC1, RAD9A, ADNP, LIG1, ANKRD11, YBX3, LIN54, PEX14, WDR70, SRRM2, MAP4, GPATCH8, PRKACA, SART1, PRPF38B, FOXO3, TBC1D5, PSIP1, XRN2, STK26, SRPK1, MINK1, TAOK1, PCF11, RBM12, YLPM1, HNRNPA3, ZFP91, EIF4G1, WDR75, BCLAF1, RNASEH1, PRPSAP2, R3HDM2, WWOX, PSMF1, PIAS1, MAPK3, PPP1R10, BRCA1, SLC23A2, CHD3, NSFL1C, PI4K2A, LRRFIP1, SNAPIN, SPEN, UTF1, TACC1, TERF1, TOX4, EIF4A3, HBS1L, ADAR, ALDH1A1, IKBKB, MRTFA, TBC1D25, POGZ, RPS3A, RFFL, CAMSAP3, FAM171B, MAPT, UBE2Z, IRF2BP1, CCAR2, RMDN3, VPS50, SEC62, ADSL, BMI1, PTDSS2, HNRNPK, ROCK2, DSTN, ANAPC4, GTPBP4, SCAMP3, CLTA, DTD1, SRSF6, RANBP1, SLX4, SRSF3, SLC35H1, HABP4, DIP2B, SND1, TOE1, ARID4A, TOR1AIP1, ISY1, DCTN2, TCEAL3, SLC39A10, NHSL1, RIOK2, CIZ1, BLOC1S3, TNS3, RPS3, KHSRP, STK10, TOMM34, LMO7, SLC26A2, TTF1, UBE2O, GAK, RBM8A, CEP68, PTPN1, RBM6, SORBS3, NAP1L1, PRRC2B, MKI67, POLR1F, CTPS1, MYO5A, KIAA0930, LIN9, MTOR, CDK7, LARP1, ABCF1, STT3B, RASIP1, PPP6R1, EEF2K, EVI5, MCM10, AP3B1, ERCC5, UPF3B, NUP160, HNRNPLL, NUP93, MYO9B, NMD3, CDCA7L, KIF23, YY1, NOPCHAP1, CDV3, ADD3, TASOR, WEE1, PLEKHA5, RBM19, NAF1, TMEM131, NIFK, ARHGAP12, UBR4, RFC1, CEP131, ARFGAP1, STK3, HTATSF1, CHD7, SZRD1, YJU2, SLC39A3, RLIM, PIEZO1, DTNBP1, TGIF2, MYO18A, MARK3, KLC1, MORC2, ADGRL2, ZC3H11A, WAPL, ZBTB7A, ARHGEF16, NFRKB, KIAA1143, MLLT1, MAP1B, NUP98, LSM14A, SLC16A1, POP1, MSL3, ZMYM4, MAP1S, THUMPD1, RHBDF2, NASP, EGFR, WRN, EPHA2, FLNA, TECPR2, BLTP3A, PHF2, HUWE1, ALS2, TRIP12, TMEM94, BUB1, ARAF, LATS1, G3BP1, RING1, GPBP1, JUNB, HELB, GAPDH, ASAP1, ANLN, AAAS, MRGBP, FNDC3B, PTPRA, UIMC1, NSUN2, ARHGEF2, LRRC47, RBM15B, FKBP15, SETDB1, XRCC6, RAB11FIP1, TERF2, PRPF3, YWHAQ, FAM53C, KDM2B, GTF3C3, MTF1, FOXK2, VDAC2, HARS2, SCAF1, CLK3, SIPA1, HS1BP3, WAC, SLC4A7, NUCLEOLIN, HJURP, NMT2, IRF2BP2, DBNL, DCAF8, PACS1, MAP7D1, MDC1, FBXO4, TUSC2, PAFAH1B2, PWP1, FNBP4, TJAP1, SUDS3, TLE3, SMARCC2, C2CD2L, ARFGEF2, BRD4, BAP1, NXF1, BRF1, EHBP1, CCNY, CHL1, MPHOSPH10, BAG6, SGPP1, HMGN1, EXOC1, RABGAP1L, ARL6IP4, CBARP, TBX3, SETD2, SRRT, IBTK, MTA1, PFKFB2, MIA3, JUND, RB1, STX4, BICRA, ZDHHC5, SAC3D1, BSG, RALBP1, TXNRD3, PSMA7, MTCL1, GPS1, RBM17, PNKP, TASOR2, NCOR1, LIN37, LRP6, DNAJC5, ATF2, RAPH1, ZMYND8, ZNF185, PDS5B, WIPF2, SOX2, UFD1, BAZ2A, EIF4H, BORCS5, BAZ1B, SIPA1L1, ROCK1, LPIN2, MXRA7, PTPN2, CCNYL1, ITSN2, HMG20A, STIM2, CHAMP1, RNF185, ARFGEF1, EXOSC9, RPS6KA1, ARRB1, SRSF5, ZC3H13, CCM2, FUNDC2, NHSL3, RER1, RPL12, RBM25, LMNB2, MED1, GTF3C1, EHMT2, SAMD4B, AKAP12, PRPF40B, ADAM9, ZNF768, CAMSAP1, C1orf35, DAXX, THRAP3, PML, CWF19L2, DENND1A, SET, KPNA3, RNF20, PRKAB1, GORASP2, NECTIN1, EHD1, KPNA2, NACA, GATAD2B, CLIP1, SRRM1, SH3BP5L, WTAP, GOLGA4, DDX47, ARFGAP2, HNRNPUL1, UBAP2L, SLC20A2, CLNS1A, CERS2, SCAP, PARD3, SNX15, ADD1, CNOT4, UBXN7, MFF, PRKAR1A, SHC1, SRGAP2, EEF2, NES, ANKRD17, RPS6KA3, PRR12, AMOTL2, TCEA1, MAPK14, MAD1L1, PLEKHG2, CAAP1, SIRT2, CCNB2, PRMT3, RRM2, NKAP, SCML2, PATL1, WRAP53, TRIM33, TSLIG2, ISCU, IGF2BP2, DPF2, SCRIB, CCDC9, XPC, THOC3, NHERF1, KMT2D, ENTR1, PALM, STAG1, CEP112, SCAF11, PRKAR1B, PCNP, LPIN3, USP8, PANK2, ZNF638, CDCA8, SNTB1, THOC2, PSMA3, ABL2, ISL2, ATXN2L, RALGAPB, NOM1, FMNL2, NRDC, CDC26, ENPP4, RPS6KC1, EML4, SFSWAP, DAP, ZNF655, ZNF830, BCOR, PPP1R14A, PABPN1, CTDP1, HEXIM1, HNRNPU, SCAF8, ARHGAP5, CENPA, USP48, UTP3, RANBP10, RPS2, EIF3A, NOP56, DPYSL3, FGD1, PRDM2, CD2BP2, FUNDC1, TRIM28, RANGAP1, STRN, SMARCE1, RBSN, SUMO1, CDC42EP4, PRKCA, LSR, PYGO2, RANBP2, DENND4C, NUFIP2, NFATC2IP, VDAC1, EIF3G, LEMD2, SRSF9, PPP6R3, WDR11, SAFB, ATP2B1, MAGEA4, SACK1H, SURF2, ZBTB3, SLC38A1, CARHSP1, ADAM22, MYBL2, NEDD1, WIZ, IGF2BP1, PRCC, TSPYL2, BCL11A, PBXIP1, RBM14, KHDC4, USP9X, MMGT1, TAF2, INPP5F, EFR3A, SLC7A11, PHF8, DDX51, PPIL4, GAS2L1, CPD, ALDOA, WDR20, MAP3K20, CDK12, RRP15, KIF11, PPP2R5D, LIG3, GTF2I, SNIP1, GPALPP1, ZMYM2, GPHN, SYAP1, MAP2, AKT1S1, GPATCH2L, RTN3, IWS1, MSH6, DOCK7, MICALL1, NCAPH2, TICRR, BAZ1A, MPHOSPH8, RNF2, POLR2A, ZC3H18, WDR44, PHKA2, AATF, NPM1, RBBP6, ANKHD1, ESYT2, ILKAP, NEDD4L, PHC2, SLTM, F11R, API5, NUMBL, QSOX2, FERMT2, PRPF31, DDX54, RELL1, DDX41, RBM33, EPN2, DNMT1, TAF6, RAB6A, HSPH1, ALKBH5, DNAJC2, PDLIM4, ILF3, PRKAB2, ATF7IP, NCKAP5L, PPIP5K2, ZYX, HNRNPL, SRSF11, DHX29, SYMPK, ARHGAP4, ARHGAP35, NELFE, ZC3H14, EIF3B, GPATCH1, ITPR3, USP10, ATG9A, SARM1, ABI2, ARHGEF10, WASHC2C, TP53I11, SEC31A, SSH2, HDAC2, AGGF1, UPF1, NIBAN2, XRCC4, SMG7, DARS1, TPI1, SUGP1, PRRC2A, SUPT6H, PSMD9, EMSY, MECP2, ANKS1A, TAF10, PODXL2, NUP188, MDN1, MCM2, CHLSN, VCPIP1, MGA, BCL9L, NUP50, PAGR1, HIRIP3, BICRAL, CLSPN, RBMX, ZNF217, VGLL4, TMX1
Column: 41698_2022_296_MOESM3_ESM.xlsx-7-Gene_names
Caption: We were able to quantify 10,47**2**  Supplementary_table_2

Genes (1541): ZDHHC5, SLC4A2, SET, NIBAN1, GMPS, CAV1, MYH9, LRP4, HNRNPH1, RPRD1B, RPAP3, OSBPL9, REPIN1, CHD4, MECOM, JUNB, BRCA1, SRSF11, CCAR2, AVEN, RPTOR, CDC37, RBM8A, TSPYL2, FLNA, ISL2, RBM5, FAM219A, CERS2, BET1L, TMEM230, HEXIM1, USP10, PDHA1, YAP1, CNOT2, ARFGEF1, IRS1, RBM12B, ASMTL, PRKAR2A, RPS17, PRDM10, CDK7, SLC1A5, CLIP1, KRI1, HNRNPC, PATJ, PPP1R3D, SAP30L, RPS6KA3, DDX10, AXIN2, PALLD, MAGEA4, NFRKB, WBP11, FAM117B, SMC3, SCFD1, PLA2G4A, SMG9, DCTN2, GAS2L1, MFSD6, ZNF217, GOPC, WASF2, JPT1, EPB41L2, KIF3A, WDR75, CDC42EP4, BCR, IGF2R, CAV2, LIG1, FBXO4, ARHGEF18, ATN1, KATNA1, FUNDC1, RLF, BCKDK, SETDB1, TJAP1, APC, PDS5A, RABL6, WDR77, PROSER2, DNAJC1, MPHOSPH8, YTHDF2, NOP56, PHLDB1, HABP4, KPNA2, CMTR1, EIF4EBP1, MIA3, DNMT1, MDC1, SIK3, ITSN2, NIFK, SCRIB, RALGAPA1, SRPK2, SRSF9, SUMO1, NUP155, CWF19L2, SZRD1, RETREG2, HMGN1, PGRMC1, EPRS1, AP3B1, ROCK1, GIT1, MIOS, TMPO, SMARCE1, CANX, HMOX1, HJURP, SETD2, RBM25, ACLY, IRF2BP2, NRDC, GPATCH8, RBM39, PYCR2, RAF1, RRP1B, ARID1A, MCMBP, TIPIN, TGOLN2, MPP2, SQSTM1, MINK1, SLC7A11, ZNF638, ANK2, LMNB2, COG4, USP28, RSL1D1, LAT2, MYO9B, AXIN1, NCKAP5L, VDAC1, MACF1, DDHD1, RBM20, CHAMP1, RFX7, EIF5, EPB41L3, ABI1, MCRS1, LASP1, HDAC2, BCLAF1, HSPA4, HMG20A, BAP1, EIF4B, RNF213, DFFA, SURF2, BCL2L12, CEP170, WIZ, AGGF1, FXR1, PTGES3, RAD21, SNX27, CEP68, CTNNBL1, ERCC6L, RPS27, GPATCH2, SAFB, NPM1, PHF8, TP53BP1, MAP1A, HNRNPK, TRIM28, TBC1D5, PCNP, PPIL4, MLLT1, ACIN1, DDX55, ACAP2, CCNK, WDHD1, DYNC1LI1, PCBP2, YBX3, SEC16A, RBM14, C9orf40, CRTC2, ADAR, NUP50, MAP1S, AGFG1, MAP7D1, CCNL1, RBM12, NR2C2, C1orf52, SETD1A, FAM193A, MTF1, MDN1, ZNF318, PFKFB2, ABCC5, LARP4B, SYMPK, RPS6KA1, DNAJC17, USP9X, RCC1, RAB11FIP5, BNIP3L, ZNF609, CPSF7, SUB1, TMX1, XRCC1, SPTBN1, GATAD2B, NKTR, KIDINS220, TIMM8A, LARP7, WDR4, RBM19, TADA3, GTF3C4, MFF, JPH1, SKP2, SNX15, KAT7, ZNF185, H1-2, ILKAP, EIF4G3, PURB, TIMCC, DNAJC5, TOMM22, EPN2, PRRX1, LRCH4, KIAA1143, PRPF3, TFDP1, WDR26, REEP3, PRKAR1B, OTUD5, SIPA1, SCAMP3, TRIP12, EEF1AKMT1, HSPD1, EML3, STK11IP, RCOR2, ZBTB7A, SCAF1, ADNP, VAMP4, PRR12, PCBP1, IRF2BPL, MARK2, G3BP1, ASPSCR1, CLK2, NUP93, BAZ1B, NOP2, NUP214, BCL7C, TMCC1, TASOR2, GYS1, GATAD2A, FYTTD1, HUWE1, ADAM22, CAVIN1, HDAC1, PRKCA, UTP20, ASAP1, VAPB, TRIM24, ADGRL2, MAPK1IP1L, WNK1, SLC4A7, PYGO2, PODXL2, PEX14, MCM4, ZNF281, DLG1, SNTB2, CCDC6, ERF, PTPRA, MXRA7, PNKP, C1orf35, U2SURP, EFR3A, SSH2, MPHOSPH6, MAGED2, FANCD2, DPM1, GIT2, RBL2, OCIAD1, RANBP1, PARN, C2CD4C, TPD52L1, ADAM17, DNAJC2, HDGFL3, VGLL4, RALY, AKAP13, JADE3, HNRNPL, BICRA, EEF1D, CEBPZ, RBM17, EHMT2, SCAF4, SYNJ2, RBM7, LRRC47, MCRIP2, ADD1, ZCRB1, PRPF38B, MAP1B, TOE1, SDK2, SAP30BP, KTN1, SNW1, YEATS2, SH3BP5L, CCNB2, SUPT16H, PLEC, ISY1, DENR, SLC26A2, DYNC1H1, ZNF446, SLU7, LNPEP, RBM10, NHSL1, PDAP1, EIF1AD, ZNF687, VPS13B, TAF2, ATP1A1, PPFIBP1, MARCKS, FNBP4, RELL1, LAMTOR1, RBM26, CLINT1, WDR11, CD44, SUPT6H, MCM3AP, SH3KBP1, BRAF, WRAP53, CCNH, MAPK14, EFTUD2, ARHGAP12, DDX24, PBX2, TK1, KGD4, MYO18A, SYAP1, CDCA8, ARID3A, BYSL, USP15, ANKRD17, KIF11, RANGAP1, TBC1D1, ABRAXAS1, PLEKHG2, HARS2, SMC4, RANBP10, USP24, RPS3A, PRPF6, PPP1R7, GZF1, SRRT, AHNAK2, EP400, COPA, CYBRD1, SNX1, UTP18, FAM53C, CHD8, CDCA7L, FNBP1L, MAPK1, DDX51, MED24, ANK3, IBTK, ABI2, USP39, PI4K2A, PBXIP1, SSRP1, PAFAH1B2, PPP2R5D, NUCLEOLIN, SMG7, HAUS6, CLASRP, CLASP1, STIM1, RIOK2, GAK, TLK2, GPALPP1, CHD9, PHC2, ATAD1, SSBP3, AAAS, OSBP, SERINC1, ITPRID2, C2CD2L, CHMP2B, STMN1, RBBP6, SKA3, DOP1B, MTCL2, HP1BP3, NUCKS1, SRSF3, MYSM1, CDK12, RPS6, KLC4, LENG8, CAPZA2, WDR70, RPL12, ALDOA, PALM3, HDGFL2, DCP1A, RNF185, EPHA2, ZYX, UIMC1, QSER1, BRD9, HDLBP, TMX4, CSTF2, USP8, CHAF1A, SMG1, LUZP1, CWC22, CHCHD3, NOL8, SAMD1, CHD7, CFL1, C9orf78, IARS1, CAMSAP3, DTNBP1, MTRES1, NCAPH2, PPP1R35, DOCK7, SNRNP200, SPEN, PGRMC2, ARHGEF2, RBM34, PTS, RANBP2, RBM23, RAD9A, PKP4, EEF2K, MED19, CPD, WWOX, KLC1, HNRNPM, RIOK1, MPRIP, MIER1, SLC39A3, GPN1, DAXX, PALM, UBXN7, FTSJ3, PCDH18, GRIPAP1, RPS2, PTMA, FAT4, DNM1L, WIPI2, MAX, USP40, EPB41L1, TFAP4, ABL2, RBM6, TCEA1, MAP2, ZNF639, RALBP1, UPF3B, HMGXB4, EXOSC9, AHNAK, CCDC9, RMDN3, WIPF2, CCDC88A, SMN1, CDK13, HSP90AA1, THOC5, SUPT5H, ESF1, VIM, RAD18, MAP4K4, SAP130, DENND1A, ACSS2, TRAFD1, RICTOR, CRTC3, SCAF11, MAP3K2, IPO5, MEF2D, IWS1, DCAF8, STX6, RRP9, SIPA1L1, TPI1, AAGAB, NHSL3, ERCC5, RNF113A, SHC1, AAK1, GAPDH, WRN, PANK2, NONO, CAMSAP1, NAA10, GTPBP4, POM121C, WDR44, ETV6, TSC22D4, NKAP, CTNND1, DDX20, ATG2B, TACC1, MAP2K2, NDRG2, SSX2IP, RBL1, PRKAB1, BNIP2, UNG, ARFGEF2, CDYL, FKBP15, STRN, TRIM33, NOM1, RRM2, EIF3J, BLTP3A, SSB, EFHD2, KDM1B, PATL1, ARGLU1, DIS3L2, INA, PCM1, HTATSF1, CLSPN, PPIG, ARAF, SLTM, NAP1L4, CHAF1B, C2CD5, ENTR1, MAPKAP1, RRBP1, PHF2, SF3B2, OSBPL11, EBAG9, SLC20A2, ARHGAP1, MAP3K7, HDAC4, EPS15, TBC1D22A, PRKD2, DCAF6, PAK4, TRA2B, CDC26, LIMA1, PI4KB, CTDP1, NCAPD3, RAPH1, SIN3A, CNOT12, PRMT3, LIN52, SUPT20H, TGS1, KMT2D, PACSIN3, ALS2, PDIA6, SRSF6, TACC3, OGA, EPHA3, SUGP1, BMS1, WWTR1, TMEM87A, HNRNPLL, AFF4, ANLN, MCM10, PHRF1, LEMD2, KMT2C, STK3, DNAJA1, DYNC1LI2, CLASP2, SPP1, STIM2, XPC, TOX4, RPS10, KIF23, ANKS1A, CEP43, SETX, NELFA, ADD2, PPP4R2, PUM1, NRCAM, YTHDC2, MTBP, CASC3, INPP5F, ERRFI1, PCYT1A, ATAT1, CUL4A, FGD1, RPRD2, CEP131, XPO6, VIPAS39, ILRUN, C19orf47, TPX2, NBN, ARID4A, CTPS1, MAD1L1, LMNA, FRA10AC1, PABIR2, LRCH3, SNRNP70, RRAGC, GPS1, TASOR, STRN3, ZC3H4, RSRC1, KRR1, MCRIP1, KSR1, HLTF, MEPCE, BAIAP2L1, BRF1, SENP3, ZC3HC1, SEC62, ZDHHC20, LEO1, LRRFIP2, ESYT2, FAM169A, ATP2B1, STK26, CAAP1, FAM53B, PHKA2, PTMS, DAP, CTNNA1, PIEZO1, FAM174C, NUP188, PACS1, NF1, DNAJC21, RTN4, TCOF1, RBM15B, LYSMD1, QSOX2, NGDN, TJP1, TRIP10, AHCTF1, CERS4, PAK2, SAC3D1, IVNS1ABP, PIP4P2, MTMR2, MYPN, SLC35H1, GTF2I, EIF2A, USP6NL, FMNL2, UBE2J1, UBE2O, CNNM3, CIC, EFCC1, PRRC2A, CLN3, DDX41, ERCC6, DSN1, AKAP1, WDR33, TMEM94, ACACA, BIRC6, SAP30, MTDH, PRKAR1A, MARK3, ARHGAP17, CDC5L, WAPL, PAICS, H1-3, DVL3, LSM14A, CDK1, DBN1, TBX3, EDC4, ARHGEF7, WDR20, NUP98, PAK1, PSMD9, EIF4A3, JUND, GORASP2, LAS1L, XRCC6, PLEKHA5, TOP2A, NOC2L, OGFR, MED12, APEH, PARD3, PTOV1, UTP14A, SMARCC1, BCL9L, AKT1S1, ATP2A2, FXR2, NCAPG, ARHGAP5, TALDO1, SMIM13, XPO4, IGF2BP2, LSM11, SON, BRD8, RAPGEF6, CTNNB1, ZMYM2, CHMP3, TLE3, HNRNPA1, FAM117A, SCAF8, PFKFB3, ULK1, UBE2Z, PRRC2C, BCKDHA, NASP, NCOR2, CCAR1, ZC3H18, HACD3, DEK, ABCC4, RNASEH1, SFSWAP, HNRNPUL2, RCOR1, SCAP, ANAPC1, REEP4, SUCO, STRIP1, NUDC, KDM1A, NFIA, ACBD5, INTS10, LATS1, ANKHD1, SRRM2, TACC2, RAB6A, XRN2, SUDS3, NUFIP2, TRPV2, PHF21A, MCM6, PTPN12, FAF1, TRPS1, C17orf75, STUB1, UBR4, VPS26B, FCHO2, NUP58, MRGBP, SRRM1, NCOR1, PUM2, WTAP, PPA2, MAP4, SENP7, ENSA, TICRR, CPSF2, DHX34, GAPVD1, FLII, SURF6, POLR2A, PXN, PDS5B, MIEF1, SPTAN1, TERF1, CLDN11, FHOD1, AEBP2, OTUD4, STK10, GDAP1, NOLC1, MTFR1L, FUNDC2, ATRX, SART3, YLPM1, MAPT, RAVER1, BRD3, NACA, MMACHC, RBM33, CTR9, NEDD1, BICRAL, EEF1B2, CAP1, SLC9A1, CAMSAP2, GDI2, SGPP1, TCEAL3, TFDP2, HNRNPU, PPAN, BCLAF3, TMOD3, KDM2A, RALGAPA2, ATF7IP, MPHOSPH10, PPIP5K2, RHBDF2, ARHGEF16, CHL1, TXLNA, RAB12, SIRT1, PRKRA, LRWD1, EIF3G, BBX, ESCO2, CDC23, PDGFRA, TOP2B, PDCD4, PSEN1, TLN1, REPS1, PCDH7, DPYSL3, EIF4H, IRF2BP1, CHD2, NMT1, DDX47, DST, MED1, EHBP1, NELFB, VCL, MRE11, RTTN, U2AF2, GTF3C1, ANKLE2, KMT2B, INTS1, NOP58, MAP3K20, SDAD1, ATXN2L, WDCP, MIER3, KNOP1, VCP, EIF3H, ZC3H11A, PSIP1, MTA2, RBMX2, DOT1L, PPP4R3A, NUMBL, KAT6A, EIF3A, TOPORS, PEA15, ZC3H13, SERBP1, FOXK1, CDC20, YBX1, POLDIP2, ARFGAP1, PA2G4, NSFL1C, ZMYND8, ARHGAP35, RAD54L2, RABEP1, MTOR, MTA1, CRTC1, FOXO3, STT3B, LIG3, ARID4B, GSE1, TTC33, RLIM, GJA1, SF3A3, KIF4A, HERC2, TIAM1, RNF220, CDC42BPB, DHX16, OXSR1, ATG9A, INF2, CTTN, LIN37, VIRMA, SOX2, EPS15L1, PGK1, ZMYM4, LARP1, CHERP, NUP160, DSTN, STAT1, TERF2, ZRANB2, DDX54, SLC12A2, DBNL, ZNHIT3, ABRAXAS2, PRKACA, FERMT2, F11R, GTF3C3, RER1, MYO1C, PIK3C2A, ARRB1, PGAM1, CIZ1, RPL34, NEDD4L, CHD3, PHF3, BOD1L1, EIF2S2, MYH10, KIAA0930, NELFE, CNNM4, YWHAQ, PNN, PARD6G, NMD3, POP1, MCM3, VPS13D, TRAPPC10, EIF4ENIF1, DGCR8, KIF1A, NUP107, MAVS, PPHLN1, KPNA3, AKAP11, ATG16L1, SGTA, THAP12, EXOC2, EAPP, THUMPD1, SBNO1, MPLKIP, ARL6IP4, PRKAB2, PDXDC1, HSPB1, VDAC2, USP20, CTPS2, MGA, RBM15, BRF2, SF3A1, TBC1D9B, HNRNPA2B1, POU2F1, AFDN, SRC, TPR, PKN2, EAF1, ATF7, RECQL5, MON1B, PELP1, RPLP2, SLAIN2, BLOC1S3, RABGAP1L, RB1, HNRNPA3, SP100, GIGYF2, BCOR, PIAS3, MKI67, ZFYVE19, LRRFIP1, TMF1, EIF4G1, PRR36, FIP1L1, LSR, GCFC2, THOC1, NSUN2, HSPH1, HNRNPD, MLF2, EGFR, HNRNPUL1, NIBAN2, MYBBP1A, CALU, MSH6, OPHN1, PWP1, MIDEAS, FBXL20, NPM3, KHSRP, STX4, MIER2, POGZ, SNX25, ASAP2, DKC1, DDX21, PRPSAP2, JUN, NDRG3, TOM1L1, ANKRD11, ERBIN, TOPBP1, DCP1B, PHF6, ZNF768, NAP1L1, TMEM51, HDGF, FKBP5, PRP4K, SRSF2, EIF3B, DENND4C, GOLGA5, SLC16A1, NOL4L, RNF214, SYNRG, SLC7A5, NEMF, CAVIN2, SLC39A10, TNS3, NBAS, PAGR1, BRD2, HEXIM2, SMARCC2, FOXK2, ATF2, YTHDC1, RETREG3, SMARCA1, ANKRD13D, USP7, MYEF2, STK4, GBF1, ZBTB3, SNAPIN, MORC2, RAB11FIP1, PPP6R3, XRCC4, EI24, ZBTB21, MATR3, DDX46, BAZ1A, FARP1, PRDM2, HMGCS1, SLC4A1AP, ZFC3H1, PTPN2, RIC8A, UNC93B1, RCOR3, PTPN1, NUP210, FNDC3B, CCDC86, BSG, ARHGAP4, EVI5, EML4, PPP1R10, CCNY, SPINDOC, HNRNPAB, ZMYM3, RPS3, ARHGAP32, ZC3HAV1, PRRC2B, ABLIM1, ADAM9, BACC1, TPD52L2, TAOK1, GPHN, SRPK1, POLD3, EIF2B4, ZFP91, ZNF608, AMPD2, TBC1D10B, NOPCHAP1, TTYH3, SCML2, GNL1, TERF2IP, TMX2, DPF2, SACK1H, BRD4, UTP3, CLNS1A, PPFIA1, H1-5, RELCH, BAG6, NRBP1, TAF12, ZNF358, WEE1, CCDC85C, ANAPC4, CCM2, NSRP1, RANBP3, CDV3, MPZL1, ARK2N, ZNF579, UBAP2L, SEC22B, CARMIL1, DDB2, HSF1, TRA2A, HS1BP3, LMNB1, ITSN1, ZNF830, PRPF40A, HSP90B1, SEC31A, NUMA1, ARHGEF26, ARID3B, AIFM1, THOC2, CAD, ZNF592, CEP112, MICALL1, MIA2, OSBPL8, PCF11, NIPBL, TFIP11, KMT2A, LARP4, BABAM1, RBMX, SNIP1, PRCC, EP300, PDE4D, TSLIG2, DDX42, BAG3, ZFR, RRP12, PAXX, POLE3, CASZ1, MFAP1, SMARCAD1, CIT, WASHC2C, PRPF38A, SLC38A1, PABIR1, SND1, MMGT1, TXNRD3, RPL23A, SNTB1, CEP170B, PSMD2, CPSF1, PTDSS2, RNF20, RSRC2, TFPT, SRGAP2, MAPK8IP3, SAMD4B, PGM3, PHACTR4, FAM234B, PNISR, MSL3, AMFR, NSL1, PML, RBSN, DHCR7, MOV10, CBX5, WAC, CARHSP1, NHERF1, DCUN1D5, MCM2, SRP72, KHDC4, ASH2L, UBL7, CD2BP2, SKIC2, TMEM131, ZNF652, BRPF1, YWHAZ, ARHGEF11, KLC2, CIRSR, NUP35, SEC61B, TPMT, RBBP5, AKAP12, SF1, PPP1R12A, NFATC2IP, DIDO1, TP53BP2, IKBKB, NECTIN1, UBR5, GPATCH1, ARAP1, PKP2, ATXN2, IGF2BP1, ADD3, PSMF1, CENPA, SRSF5, PIAS2, YWHAE, SOWAHC, CGN, RERE, NES, RAD23B, PRPF40B, CRK, CLUH, JMJD1C, MYO5A, AATF, EIF5B, COPB2, CDS2, ZNF280C, MARCKSL1, CFL2, MRTFA, SLC35B2, ROCK2, RTF1, TOMM70, EMSY, RIF1, GTF2F1, CLK3, TOR1AIP1, KDM2B, GPBP1, SNRNP27, CCDC82, GOLGA4, DTD1, UPF1, ZC3H14, ABCF1, NFIC, HCFC1, BET1, SRSF1, UFD1, NAF1, PABPN1, LMO7, TJP2, LRBA, EPB41, KHDRBS1, LEMD3, PHC3, RALGAPB, STAU1, HIRIP3, CCNYL1, ADSL, RFC1, FAM177A1, THRAP3, TMSB4X, SDE2, MTX3, ISCU, ATP13A3, VPS50, CLPX, SH3GL1, DVL2, PAXBP1, EMD, CDCA3, RPS6KB2, POLR1F, TAF7, NCAPD2, RAB7A, EPHA7, PDLIM4, TCF3, SMARCA5, YY1, EDC3, CHLSN, RRP15, VCPIP1, ILF3, SART1, WRNIP1, SRSF10, DDX3X, ZNF106, RFFL, EHBP1L1, UBA1, PSMD1, SARNP, H1-10, SORBS2, USO1, BUD13, MAPK3, HSD17B4, CCDC43, PSMA3, SMARCD2, USP48, ZNF316, PRKDC
Column: 41698_2022_296_MOESM3_ESM.xlsx-8-Gene_names
Caption: We were able to quantify 10,47**2**  Supplementary_table_2

Paper: PMC9296622 (part 3 of 6)
